Paper: PMC11348160
Gene lists read by software from the paper's tables and supplementary files (Rummagene). Names were converted to human gene symbols, whatever the organism studied; row order is not kept.

Column: pnas.2406519121.sd01.xlsx-Sheet1-Unnamed_7; pnas.2406519121.sd04.xlsx-Sheet1-Unnamed_4
Genes (1817): ZNF341 AVL9 SLC40A1 PTTG2 SLAMF6 RNF44 JAG1 IQGAP2 NUDT7 AMDHD1 NCF1 LRRC8D DHRS4L2 TRAPPC2L HHEX PIP5K1C GFI1 LDHD TRMT1 NQO1 TEX2 TBL2 NPHP4 MATCAP2 WDR86 ARRB2 PCNX1 PDE6B RFX2 UNK NEDD9 FADS1 PCGF3 CRACR2B JUP PRAG1 QTGAL ARSB TNFRSF10A GGA1 UBE2E1 GNG5 RBX1 CDC42BPG CTDSP2 MRPS31 SREBF1 SLC30A1 MYL10 CD40 SHISA2 ABCB10 SLC43A1 TBX6 SLC15A3 HNRNPH1 EPB42 IL32 STMN1 SSBP4 PRR7 ARHGDIB NPLOC4 NDUFA1 PRKCD GOLGA8H ATP2A3 AAK1 RFX7 ANGPTL1 MTFR1L GHRHR KCNAB2 TADA2A PREX1 SHISAL2A GADD45A PICALM SLC33A2 KRI1 TPCN1 TOX2 NOX3 TXNDC11 RCOR1 EMP3 OSBPL5 CSAD ATP6V0C SEC24A SLC7A10 BCL2L10 IL4R RPS6KA2 TMEM126A ORAI3 DOT1L TXN2 F2RL3 ARID3A DUSP10 BRCA2 RNF166 FIGN MED13L N4BP2 TRIP4 CXorf65 SMARCAD1 SH3BP2 SLC25A22 RBM39 BICRA PHF19 CLK3 RPL27 ZFP36L2 DHX34 C2CD5 ZNF561 GPR141 TRIB1 WIPF1 DCTN4 SPRED2 ZFAND5 EMID1 TEX44 QPRT ADRB1 KIAA0930 FILIP1L NT5DC4 ZCCHC8 PECAM1 BMP10 CYRIA NIBAN3 HES1 MGAT4B ABHD14B RRBP1 RMND5A MAN2A2 FAM78A PEAK3 OGA FRAT1 PNKP CRYBG1 CYREN NAMPT CTTN SIGLEC8 KCNK5 CALHM3 TSPAN14 B3GALNT2 PLEKHA2 MFAP4 ICOSLG NRXN2 MORN3 TAGLN2 TPRN ASCL2 HRH1 TPP1 PITPNM1 CTSZ ELOVL3 PPP1R3E ALDH2 PLEKHG4B NTNG2 RASSF3 TESC SH3GL1 IFITM3 PDSS2 ADAM17 RRP12 EARS2 KLHDC7B PCCA SRF SLC7A5 CTSD TRMT112 HNRNPA1L2 MLNR ARMC9 RABGGTA ELOC SH2B2 SACK1C TFAP2A JMJD6 IRF2 ELOB GNAQ MRPL36 SNAI3 RANBP1 CLK1 PCBP4 ARID3B SCAP ADA CAPRIN1 CIROZ RBPJ C1QTNF4 KDM3A TRAPPC5 BCL2A1 CLIP2 RGSL1 GRK6 ELP5 GPATCH8 CD82 RAB43 TARS1 ARHGAP4 ATXN1 KANSL3 BRWD1 ZNF317 ZDHHC17 BARX1 TACC2 MYADM ACACA PYM1 SCCPDH SUMF1 TMTC4 ATG2A BRF2 FOSL2 CHST14 CKAP2 ALOX5 TSC22D3 FOXK1 CCND2 TENT2 ZBTB7B PNMT GRID1 METTL2B PLAU GPR137 APOBR C16orf54 FKRP LBHD1 FADS3 RIN3 SLC12A6 MAP3K11 KLF10 MC1R LPXN DUSP7 TP73 BIN2 NTSR1 ZBTB37 COL13A1 UCP2 MLST8 ESRRA SLC36A1 CSPG4 ATXN10 ICAM3 SYNPO2 ZGLP1 VAMP2 ELF1 BMF RBP4 MCMBP GNAI2 PRDM10 TMEM138 RBM38 SKIDA1 KBTBD2 GSTP1 EEA1 CFLAR KCNE3 DAP ZNF775 CASP7 LDLRAP1 TBC1D4 ZBED11 CCDC97 SSPN ZDHHC19 TCIRG1 SLC48A1 CCDC102A ANKRD28 TIA1 SMAD3 CCPG1 LRRK2 HELZ2 FXR1 BIN1 PNISR UBE2R2 VPS26C TIPE3 BANF1 CASTOR2 RPS6 RREB1 PITPNM2 C5orf22 ATP5MC3 NDUFC1 ZFPM1 EED TGM5 SFXN4 SSBP3 MTSS2 SPI1 HERC5 HS6ST1 BCR GPR35 CTXN1 RASSF5 RASSF2 SNX20 NR2C1 SHLD2 DCUN1D2 HTRA3 VSIR RCCD1 BBIP1 TEAD3 ICAM1 YWHAG CSK SH3PXD2B GFER TBC1D8 ARHGAP45 UNCX SVOPL NUCKS1 PTPN12 DENND10 USP9X SLC11A2 FOXN4 CTCFL SLTM STT3B PKN1 TMCO6 ZNF627 MAPK12 PHACTR4 CNOT9 CELF2 MEF2A NFX1 PTMA ATG7 DENND5A TLR9 GTF2IRD2B PIEZO1 MCM3 QTRT1 RIOX2 RNF139 LRG1 SH2B1 RCSD1 DENND3 GLDC SLC39A11 XCR1 LZTS2 POM121 SLC38A1 TRIM14 DENND4B SPN ABCA1 DCPS SLC25A10 INO80 SP1 DPP8 GIGYF1 KPNB1 MYO18A ANKRD11 LOC124900467 KCNQ5 PRR15 KRT80 ZIC2 CLEC4E RAB7B DCK ABR CDKN2D POPDC2 KMT5B TANK HK2 GTF2I PGLS PTP4A2 TMEM41B MED4 RPL24 VEGFA TFAP2E FNDC3A NBPF3 BHLHE40 COPS7A PTX3 CBS ZNF276 CCND3 WNT11 CENPH STOM OAF CCDC149 BHLHE41 PDXK RABGGTB CDS2 MRPS10 KLF16 MAD1L1 ARFRP1 SZT2 COA7 SPACA9 RAB27A ZC3H18 SDSL ANK1 ALDH3A2 CD9 PRKD2 COXFA4 MNT NXT1 TRNP1 PGAM5 PEX14 STING1 NLRP6 TRIM71 WHAMM TGFBR1 TAX1BP1 AIP USP43 NOL4L LRCH4 TMEM250 PLPPR3 BCAT1 SLC28A3 CYP26B1 ADORA3 ECE1 CYP1B1 ATG16L2 TBC1D24 RXRA ACTMAP CLPX ZNF114 PLEC NCOR1 USP32 PEX2 THEMIS2 FUT7 TUBGCP3 ARID5A POMP ZDHHC3 INPP5A ESCO1 ZNF487 CCR3 NKG7 ZNF219 AGPAT3 SMIM14 METTL21A SRXN1 PPP1CC ETV4 PLEKHH3 LDB1 SH3BGRL3 MIER1 GOLPH3 CLDND2 LAMTOR1 OCIAD1 ISCA1 S100PBP SULT2B1 PDE12 NAA38 ANPEP RAB37 NACC2 SLC43A3 BRD1 JUNB IKBKE NFE2L3 ASS1 INPP5D PTH2 SQSTM1 BNC2 EFHD2 TET1 R3HCC1 TDRD3 RHOF CCL25 NID1 TUBA4B DLK1 NR1D1 SLC22A4 PLK3 NFE2L2 STOML2 NDUFAF8 YAF2 RTL5 PRMT7 PKM CDV3 TESMIN TBKBP1 CPT1A CDT1 MBD6 KMT2D FAR2 CDC42EP4 PRAM1 MYEOV PHF10 MRGPRE INHBA NUDT14 DYRK2 ITGA4 PIGV YTHDF2 PDGFRB RAB14 SOX18 MXI1 PCK2 CREM MCRIP1 IRF2BP2 IQCE TSPAN32 LFNG N4BP2L1 ITPRIP HIVEP3 ARID4B BAG3 CHAT FGFRL1 TRIM41 TPRA1 BOLA2 GRIK3 SNX10 CTDSP1 GRPEL2 CD55 THAP9 AUNIP RAB6B MIDN LGALS9 ARAP3 PRMT3 DDIT4 PRTN3 GAS7 MYC UBASH3B SNX27 ANXA8L1 UBE2J1 PIK3AP1 CHST12 CTBP2 MIDEAS PRSS57 ANP32E PTPN14 INPPL1 ARGLU1 MBP EFEMP2 COLGALT1 KAZALD1 ANKRD40 RAVER1 DRGX B3GNT7 IRX3 UBTF MPO OAZ1 ANTXRL HAL PACC1 ARHGEF16 EIF4H IST1 IDH3A NT5C2 URAD BPI SAXO6 GPN3 ABHD18 EVL CAMK2G TPT1 VPS37C SLA OR52W1 PRDX5 SETD1B OPA1 PGM1 NES KIAA0232 MACROH2A1 MZB1 SPIDR POLD4 IQSEC1 SNUPN ZBTB7A STK38L PSTPIP1 RPS28 SLC22A15 CSF1R SULT6B1 ARHGAP25 GLIPR2 CCNT1 BTF3L4 DCHS1 PPIAL4G CYP1A1 SLC20A1 SLC35D1 CPQ SYCE2 POU2F1 PWWP2B PTCH1 NDRG2 MAP2K3 ESYT2 TCP11 ACTL9 ANKRD18B CYBA CYB561 CD164 HAAO CCDC8 GALNT9 ZNF710 NCAPG2 MEPCE SYTL1 FUT4 C1orf174 JPH2 CHSY1 RPAP3 SNCG UNC93B1 LIMK1 MAD2L2 JARID2 TEF PCIF1 RNF111 THRA ZNRF1 BAZ1B PRDM4 GYPC MAGIX SLC16A5 LASP1 PPP2R2D MCRIP2 PARP8 SLC9A8 GPR68 CIAO2A TEN1 MAFB PDCD4 RASD1 NEIL3 DHRS9 SOCS3 RPS6KA1 PDE4D INSIG1 CPXM1 ITGB2 SLC37A2 GCN1 UBQLN4 INTS5 BEST1 ADGRG3 PRSS8 FLI1 AKAP10 ACSL6 ANP32A CDCA7 FOSL1 NUDT15 CDCA7L RAP2A COPRS NACC1 VAMP8 RAB3D AFF1 SYT15 CYP2E1 MAPK8 VRK2 RUNX2 PLCB2 CLEC3B SLC16A3 TNRC18 AMN1 KCNG1 CBX8 ZNF609 PRRT1B AVEN SHF TNFAIP8 CCM2 ZC3H4 JUND COX20 NCK2 PPP1CA GSN TKT RAD9A THUMPD3 COQ5 PDE9A MYPOP SDC1 KLHL5 KDM2B TMSB4X SYPL1 TMEM132E CDKN2C HOMER3 PFKL PYGM WTAP CFAP410 GAL3ST2 ADAMTS10 TEX264 COX5A NFATC3 PRDM11 TYK2 PDE6A APBB1IP RPL4 SAPCD2 PPCDC RGS19 FNDC3B RNASE2 DOK7 MBNL1 CLCF1 P2RY2 GPR146 KAZN HSPB7 SUSD1 PNP ADGRA2 NEMP2 RNASET2 TIPE2 MGAT1 PARL MCFD2 C20orf203 CCDC88C MTDH DARS1 SKIL NINJ1 ZNF292 PIKFYVE TNFRSF18 ANKLE1 DOP1B RAB11FIP3 IGF2BP3 LYST MAFG TBL1XR1 CDC42EP3 DTX2 LOC102724428 SPRY2 SH2B3 ZFAND6 ECPAS MRPS18A GAB2 FAH CXCR5 SLC75A1 GMNN HMX3 RELT RNF168 ROR2 UBAP1 UCKL1 TMTC2 CORO1A STK3 CITED2 LMNA DYNLT4 CAPG CCDC33 DAGLB PIGO PPARD SERPINB1 RUNX1 UFSP1 KY LPCAT3 PRMT2IP PAQR5 NADK RALGDS IVNS1ABP SH3PXD2A DAGLA CALR ELF4 PRKAB2 ZNF217 FTH1 PXYLP1 SLC8B1 ANXA4 S1PR2 ZC3H6 MSMB SIK1 ARHGAP1 BCL2L11 DENND1C GRIN2D C10orf105 ACY1 NUTM2A SATB1 MLLT6 ZNF706 ABHD16B RELA MRPL48 EBAG9 ACTN1 CEP57 NUCB2 HNRNPLL LRTM2 LGALS12 FOXO3 RNF4 SLC6A6 ULK3 SMIM20 OAT RASSF1 ADRB2 IRF1 ZNF335 CASP8 SEPTIN6 IFT88 SIRT5 CFAP99 ALAS1 LCP1 ARRDC1 DCLRE1B S1PR3 ANXA8 LRMDA RFX3 LAPTM5 STEAP3 TFAP4 M6PR KLF13 ARL4A ADAM8 RBM7 KDM5B TIMP2 WSB1 AHNAK UGP2 IFNGR2 NFKBIE GCNT2 SPRY4 RILPL2 FOXP1 ALDOA AP2S1 TMEM72 MYO1F ZBTB45 HPCAL1 ACADM DNAJB1 OLIG1 FGD3 ARMC5 SIGLEC7 CYB561A3 HNRNPF RBM47 INPP5F CFAP126 NACA ZNF76 EIF4EBP1 CLEC2L DACH1 TRAPPC10 SEC24C BCOR LRP10 FBXO31 KPTN NRL ETFDH TAOK3 MPG BAHCC1 ITPR2 XRCC1 H2AC21 AZU1 GPR132 CCDC9B SMIM3 SCAND1 CD46 BCL2L14 HPS3 CCDC186 PDE4A CAP1 LRPAP1 GIT2 GTF2IRD1 MESD FKBP5 H1-8 IRF5 TRAF3IP3 AEBP2 SH3KBP1 PTPRCAP FGFR1 UHRF2 KCNG2 PFN3 SEMA4C RAB20 PLXND1 PANK2 CEBPA FABP6 PPAN-P2RY11 TFAM NR6A1 GSG1 TACC3 ZNF414 PRF1 PIK3CD TBC1D16 DUSP2 PSMA6 NSMF TTYH3 AFG1L MRAS BRD2 GNLY NEK6 HIGD1A MYLIP CBX3 PICK1 CHD5 CHST13 TPCN2 GFOD1 GRAMD4 MTG1 KDM6B MYO15B HECTD4 GNA15 PPARGC1B PGD AIMP2 LIPC TSKU SAMD10 CDKN2AIP CCNJ BRD3 B4GALT1 TBXA2R PYGB PPIF ALDH3B1 CEP170 RGMA DENND6A E2F3 BBC3 DGKZ PRELID3B MRC2 GSTO1 TUT1 GSG1L KLF7 DENND4C NUP42 KMT2A ZC3H11A TENT5C SMARCD2 RSL24D1 RGS10 LDLR CD248 C17orf67 FASTKD4 BRI3BP SLC25A45 CORO7 FHL3 GALM MAP7D1 THBS2 NDUFAF3 PPP1R9B FCHSD2 ZNF395 GPT2 S1PR4 ELOVL5 SRCAP ING1 ARL8A NELFA HSH2D MDM2 RUBCNL GBE1 FSCN1 ZNF692 CLTC NUP210 FCRLB RPS8 CD27 WDR45B ACTR6 H4C15 CDK17 ZCCHC3 ZBTB42 FKBP2 CACNA2D4 CDC27 GNA12 TBC1D14 ADORA2A SIGIRR INHBE MPZ ANXA11 CEP19 CASD1 DOCK8 CCDC88B ABCA2 DOLPP1 PTGER4 ADD1 MS4A3 SRGN RFLNB STAT5A KLF9 PCSK6 SLC38A2 WDR13 BEGAIN TRERF1 ANKRD33B MYO1G EGR2 MPC1 OLIG2 RALB CARD9 ARHGAP23 PEX5 PEDS1 FADS2 RHEX PRNP SEPTIN9 SYF2 P2RX7 CYP2W1 NR2F2 UPP1 PFN1 SNRNP35 MAPKAPK3 CXXC5 DUSP1 IRAK1 EHBP1L1 DNAJB12 RASSF4 ADGRF3 SPSB2 EXOSC4 ATP2B1 MUC5AC CSTB CLDN9 FBXO41 MAT2B IPO5 SYT2 AP2B1 SLC39A10 SLC3A2 TNFRSF10B HECTD1 ACTB ARHGEF2 CHCHD4 USP3 RASGRP2 PRELID1 PSD4 FBRSL1 SPIN1 SUCLG2 BCL7B NINJ2 SSH3 TK2 DENND1B CD63 MSL1 ATP11A LTC4S CCL20 ASPNAT FHOD1 ARSG HSD17B10 SLC29A2 CD300A LMO2 SYK ULK1 CAPN1 PXK MAP1LC3B2 TMEM121B FAM174C CYTH4 KSR1 CCT6B GTSF1L CHD4 WARS1 SLC1A5 SLC17A9 PSAP CXCR4 BST2 SCAF11 MTF2 GNG4 RTN4RL2 SLC46A2 ROM1 REPIN1 VEZF1 ETFA CDK13 NBR1 ST3GAL4 DBNDD1 MYBPC3 ZBTB10 BCL2 NLRC5 ATF3 ALOX5AP PCDHGC5 SLC25A15 DEDD2 SIVA1 NIPSNAP2 NAA80 FERMT3 PGF MSN ZNF746 SLC39A13 TPM4 ILF3 REST SLC25A6 GK TPM3 RAI1 CYP27C1 JADE2 MACROD1 ANKRD13D REXO4 SPHK2 AVPR2 B3GAT3 ANKRD10 DYNLL1 STAB1 CAMSAP1 RASA3 SPACA4 ZNF367 WT1 SSH1 MMP17 CNIH3 FARSA MRPS15 SPAG4 RPN1 SPPL2A INAFM1 SLC19A1 HVCN1 S100A2 DRC7 RAC1 INPP1 PGM2 STAR CUX1 SLC9A1 IKZF1 CETP TBC1D10C TNFRSF1A NPAS1 CYBB PAFAH2 REV1 RCOR3 SRSF5 P2RX4 HIVEP2 ITGA5 AQR THEM4 VGLL4 KCNH2 PDZD7 CERS4 FBP1 LBR TOR1A NFE2 RRM2 SH2D3A ITPKA CBFA2T3 ACOT11 DOCK2 MST1 ATP2B4 ZNF48 FGFR3 LIMD2 DHCR24 RTN4 LNPEP STK26 SPATA31G1 DYNC2I1 LYL1 ALOX15B CITED4 FOXO1 SLC35F2 FLRT1 KHDRBS1 ZCCHC24 IGF2BP1 CSNK1D RFX1 GDPD5 MICAL2 GPR55 GOLIM4 AKNA INSYN2B FCHO1 PLCG2 RBKS MMP9 PLEKHG3 MEF2D BCORL1 LAMC1 ZNF438 LITAF ZNF503 RAB8A HMGB1 ATP1A4 GRK2 LIG1 CBX4 PTPA CHKA EPS8L3 UNC13D METTL22 ETV6 FES C15orf62 LMBR1 P2RY11 TAMALIN NAA11 FMNL1 IRAG2 PARK7 IER5 SLC49A3 SEPTIN5 SEPHS2 HSPG2 RAB11FIP1 YWHAZ PIK3C2B ATL1 GRPEL1 PNRC2 EHD2 EEF1A1 MRPL38 TBC1D1 ST8SIA4 FCGR1A NEURL2 BOLA3 GAPDH CKB LAT2 ATXN2 PKN2 LMTK3 NAA16 INTS1 KLF3 SEPTIN2 NMNAT2 ARAP1 PFKFB4 ATP2A2 BLOC1S6 CD38 RRAS ADIPOR2 QSOX1 TAF9 PTGES3 INSR TSC22D4 ARF3 HUS1 KAT6B GABPB1 ZMIZ1 TAF6L RABEP2 FBXW4 AQP3 DBP KLLN GTF3A ABCD1 ADAMTS14 NECTIN1 SLCO4A1 CHPT1 HDC MRPL16 ZFYVE28 PNMA8B DNAJB5 NASP SRPK2 CCNDBP1 DCAF11 TEX30 IMPDH1 TARBP1 NIT2 ADPRHL1 FAM216A CRACR2A TBL1X STK40 MSANTD1 C12orf75 CKS2 VAV1 WBP4 MSL2 COL23A1 SCGB3A1 DUS1L S100P PLEKHO2 MTO1 MRPL4 GMIP ARHGAP30 IFITM2 RARA SMCHD1 RPL7L1 PDLIM7 PPM1A RALGAPA2 ANKDD1A ASB1 GPR12 FAM117A FURIN PHACTR3 PCM1 SYVN1 MLC1 PROCA1 ELOVL6 CGAS DYRK1A CCDC9 ELK3 EIF4EBP3 PSMB7 CHI3L1 ATP8B4 TUBA1C DDX5 EBLN2 RPS6KA5 SPINK8 ARRDC2 JMJD1C NFKBIA DSTN TMC6 GDF10 SMURF2 SH3RF3 TMEM88 SCARB1 RASGRF1 OR4D9 TRIM8 ETFRF1 PTBP1 C11orf21 TMBIM6 LONRF3 DNAJB6 UPF3A C3orf18 CNR2 ADRM1 RFESD SIPA1 RPS6KC1 KEAP1 BCKDK PDS5A NR2F6 GLIS3 SERTAD2 CLMB MAD2L1BP PUS1 H3-3A MAP3K8 UBC ZFAND3 NDRG1 ARHGAP9 DEF6 NODAL ZBTB16 PPIAL4H GEMIN7 NT5M MYCBP2 SMIM33 CCDC66 SDE2 QSER1 ALDH1L1 TPD52L2 C5AR1 KRAS LAMB4 ARHGAP35 SLF2 MVB12A RIN1 STX3 PCBD2 TRIB3 ARPC1B UCN2 OSM CMIP USP8 SOX12 SLC25A19 ULK4 CERS2 TMIGD1 CD300LB RNASE10 MUS81 CEBPE ARHGEF18 TXNRD1 GSE1 H6PD DHRS12 PPP1R27 DTX3L NFIC ATP2B2 LCP2 IL1R1 FBXL12 DEDD INTS6 PSME3IP1 WDFY4 TGFB1 MSRB1 PPP3CA LHX6 NLRC3 COMTD1 YES1 CD93 SNAPC5 PRCP DRC10 SATB2 HEXIM1 NUTF2 ZBTB35 SORL1 ENO1 A4GNT PLEK ELF2 FLNC TOGARAM2 SLC20A2 UQCC6 SPNS3 B4GALT5 PRMT2 PTEN PCYT1A GPCPD1 B3GNT2 COX17 C10orf53 PALM2AKAP2 WASF2 MRGBP THSD7A APRT PIWIL4 CUL4A RD3 NXF1 IKBKG NCOA2 SLC16A7 HDAC7 SMAD6 NOG NKIRAS2 CTNNB1 DBN1 IGFBP7 ABCC1 SLC51A ICAM4 SHISA5 ZNF846 TOB1 IER2 LSM4 SUGCT ACSL1 UBALD1 INTS14 SCPEP1 CNPY1 SLC38A12 HENMT1 SIRT1 GADD45B PLD1 ZNF786 GLUL IL17RA PILRA CISH ST6GALNAC6 ZSCAN25 ZMYND8 NUFIP2 GTSF1 SLX4IP DUSP6 PTPN7 KDELR1 C6orf118 COX4I1 HSP90AA1 RHOG NR3C1 NCOR2 UBE2Q2 TM7SF3 C11orf24 PIM3 SFSWAP CARD8 PTPN6 RAB1A PDE4B HNRNPU ARIH2 TBC1D2B RHOQ CAMK1 MOB3A ASPRV1 SUSD2 ECI1 DMRT3 ATG16L1 IGF2R TLE3 SLC38A10 INO80D ABRACL ST3GAL2 DPY19L4 LCOR DNAJA3 SIRPB1 CEP295NL HTRA4 C5AR2 SMIM10L3 PTPRJ DRAM1 PLA2G2C KANK1 MAEA FTL GABPB2 DDX6 DOK3 GRB7 PUM1 P2RX1 TFRC ADGRB1 AGTRAP ANTXR2 PPP1R15B CTSC DUX4 SRL SELPLG FASN SPRY1 RPL37 RASA4B PIK3R1 KDM4B ARRB1 TRIM11 STAT6 S100A11 NAA25 GHRL ST3GAL1 CCNJL CCDC57 TM6SF1 STK10 TRPM2 COX8A CAT FLNA UBE2M ZNF584 PRR13 ODAD1 CLOCK SIGLEC10 RAD50 NADK2

Column: pnas.2406519121.sd01.xlsx-Sheet1-Unnamed_8; pnas.2406519121.sd04.xlsx-Sheet1-Unnamed_5
Genes (1826): PPP1CC ADAM8 THSD7A PIKFYVE BRWD1 TRIM41 CORO7 BCOR KLF7 PCYT1A TNFRSF10B MCFD2 ANP32A SH3PXD2B OAT NOL4L CCDC186 C12orf75 SMIM3 EEA1 WSB1 TMEM88 NUP42 GRK6 GPR35 BNC2 ZCCHC24 SLC16A7 STAT5A ALDH1L1 NR2F2 LOC728743 PIK3R1 SPACA9 CHCHD4 IDH3A CCNJL SPNS3 PPARGC1B CD93 ARRDC2 SLC30A1 SLC11A2 MED4 IQSEC1 DTX2 NAA11 MYEOV ARHGAP30 PDXK MFAP4 CRYBG1 PYGB SYT2 MVB12A NR1D1 RABGGTA TPM4 CD9 LRTM2 SMIM14 GFER ATG7 MZB1 CAPN1 WDR86 RILPL2 NEK6 NFX1 SSPN GLIS3 PTH2 FAM78A MCM3 UGP2 FAM117A CHST12 MRAS GNA12 INO80D TAGLN2 NBPF8 MYCBP2 ZNF335 ALDH3B1 TGFBR1 LITAF CCDC66 KCNE3 FNDC3A SYT15 RAB7B CCDC57 DCUN1D2 BMP10 YWHAG CHST14 BAG3 ANKRD18B SLC25A19 CYTH4 MUC5AC JUND TRAPPC2L STAB1 HPCAL1 ELOVL5 RASSF1 ALDOA INPP5D TBC1D4 BCL2 TAMALIN SPRY2 MRPS18A GRK2 INSR FADS3 KMT2A RHEX PICALM ANKRD13D PNMT CUX1 OAF DTX3L SIRPB1 PRNP ACSL6 ADAM17 ARHGEF16 TNRC18 IRF1 ADGRF3 ROR2 LAMC1 ADORA2A OR4D9 SYVN1 ZBTB10 STK3 PHF10 TAF9 SOX18 THRA PAFAH2 SLC9A8 TBC1D14 CYB561 HS6ST1 FGFRL1 ANKRD11 ATP2B2 DOCK8 UNK FOXK1 ZMIZ1 KDM6B INPP5F ING1 FCRLB IRF2 EARS2 CHSY1 GPR12 KIAA0930 PILRA RPL24 ATG16L1 DRC10 UQCC6 PGM1 ZDHHC17 RTN4 MAEA SRL KRT80 DBP NFKBIA FGD3 TRIM71 LSM4 PDE6B TBC1D2B MCRIP1 STX3 CXCR5 TTYH3 MLST8 ECPAS SRXN1 ZFAND6 TAX1BP1 STK38L CAMK1 A4GNT SLC46A2 TMEM250 CRACR2B RREB1 TNFRSF18 STMN1 PGAM5 CD300LB RAC1 FAR2 CLTC ECI1 ELP5 F2RL3 BCL2L14 TM7SF3 COX5A TBL2 PRMT2 CITED2 CERS4 GABPB1 LIG1 GBE1 LIPC KAZALD1 SPACA4 PDLIM7 PIP5K1C CITED4 C10orf105 PTPRJ FNDC3B RFX2 FERMT3 TENT2 QSOX1 MYBPC3 VEGFA LRCH4 RFX1 C5orf22 WIPF1 SCARB1 SLC25A10 ITPRIP ZNF367 SFSWAP ICOSLG CAP1 SLC29A2 CD38 CCDC88B PSME3IP1 DYRK2 TPP1 NUDT14 ZNF487 DSTN UBC GYPC XCR1 FLRT1 MRC2 NADK DUSP6 SELPLG HTRA3 PDCD4 BRD2 INAFM1 ARF3 PNMA8B RAD50 FKRP RAB6B RAB8A PRDM4 GPR137 DPY19L4 ST8SIA4 NLRC3 FBRSL1 NR6A1 EFEMP2 CALHM3 LZTS2 INTS6 LAMB4 TKT ARHGAP9 MGAT4B ATP2B1 MRPL16 S100PBP COLGALT1 KLF3 SPATA31G1 GNAQ ARRB2 PTPA RALGAPA2 OGA RASGRF1 ALOX15B TENT5C MYC ZC3H11A RAB43 ELF2 ITPR2 HOMER3 KDELR1 PTPN14 HRH1 COPS7A NXT1 CCNJ GTSF1L ANKRD10 ARFRP1 SULT2B1 ZNF114 ECE1 DBN1 TEF CDKN2AIP KLLN JMJD1C IFITM3 NPAS1 CTCFL TRAPPC5 WTAP IRAK1 DUS1L TBXA2R POMP TARS1 PRSS57 NR3C1 RUNX1 VAMP8 LONRF3 ACTR6 GPR55 PDE12 PFN1 TEX264 HERC5 IPO5 TCIRG1 RTL5 CDS2 MST1 ACY1 PIGO GRIK3 GSG1 TAF6L PPCDC THBS2 MSL2 LBHD1 TMC6 FASTKD4 ST3GAL2 PRTN3 LCP1 USP8 ZNF217 ROM1 COQ5 PDS5A PACC1 ZNF341 ALOX5 CCDC8 CLCF1 FKBP5 GLDC CDK17 SUCLG2 FAH CUL4A NECTIN1 SLC28A3 RASA4B CCL25 CDCA7 MACROH2A1 GCNT2 ZNF846 MRPL4 NEURL2 TRMT112 BRI3BP SNAPC5 TMEM72 SUGCT NINJ2 MYL10 LYST TBX6 SLC20A2 CISH SLA DEDD ZC3H18 MDM2 HVCN1 LASP1 POPDC2 RFX3 SEPTIN5 CSAD SEPTIN2 ZNF219 BCR CTTN MYO1F SNX10 DHRS12 SMARCD2 HAAO EHBP1L1 UBASH3B BAZ1B IGFBP7 TBC1D24 SIPA1 SLC22A15 ARL4A TBC1D1 DARS1 N4BP2 HDAC7 WT1 USP32 BCORL1 WDR45B SPPL2A FTH1 REV1 NTNG2 STOML2 DAP SACK1C ABHD16B NUCB2 ARSG FCGR1A VGLL4 COMTD1 DOK3 UBQLN4 TGM5 SPRY4 PYGM NBR1 PRMT3 BRF2 MAP7D1 CSK MAP3K8 ADAMTS14 SDE2 CAPRIN1 DACH1 PTBP1 DHX34 MUS81 RAB20 PANK2 ABCA1 SLC7A10 ACSL1 GPR132 ICAM1 ATP5MC3 RPS6 PLCG2 EEF1A1 CCDC9 SNUPN NES RANBP1 IRAG2 GOLGA8H CBFA2T3 GHRL NXF1 ULK1 SYCE2 CLMB BICRA UNC13D SLC49A3 SYNPO2 S100A2 TEX30 DRAM1 MED13L COPRS MLLT6 ANKDD1A HELZ2 AMDHD1 IKZF1 PNISR DOP1B PRKAB2 SUSD2 BEST1 IFT88 EGR2 ADRM1 ATXN1 UNC93B1 SSH3 SKIL CHPT1 ULK4 ANKRD40 HIVEP2 DENND5A WNT11 ARHGAP25 DBNDD1 MYO18A PSTPIP1 NFIC C10orf53 STOM LIMK1 GTF2IRD1 DNAJA3 ATL1 AGPAT3 CAMK2G SHLD2 SLC22A4 RSL24D1 TMCO6 MRPS10 MIDN USP43 DYNLT4 PHACTR3 RASSF5 HPS3 TOX2 ARHGAP4 EPB42 MESD SYPL1 RASD1 GTF2I ABCB10 STAT6 ASCL2 PPP1CA IRX3 PHF19 KLHDC7B CBX4 FAM216A SCAP NAA25 C1orf174 NIT2 UCP2 NPHP4 SRGN DNAJB5 ODAD1 SATB2 LDLR VEZF1 P2RX4 NCOR1 ACACA PPM1A XRCC1 CLK3 RCSD1 TBL1X CCDC149 SEC24A WDR13 QSER1 ARID3A LCOR PCNX1 ARIH2 ITPKA TRMT1 FBP1 SPDYE11 METTL2B KANSL3 TARP CHD5 MICAL2 RAB14 ARSB KSR1 FOXO1 CRACR2A NOG PLEC S100A11 REPIN1 QPRT EIF4H NIPSNAP2 SIGLEC10 SRSF5 PLEKHG3 CLPX NDUFAF3 KPNB1 CTSC ZNF292 PHACTR4 PITPNM1 GFI1 INHBA ZFP36L2 SSH1 TPCN2 PRRT1B POM121 TPRN HECTD1 NRXN2 FUT4 ITGA5 RPS6KA5 TSPAN32 EPS8L3 LPXN ZNF414 R3HCC1 LIMD2 FLNC BCL2A1 TOB1 GRIFIN AKAP10 GNLY P2RY11 DYNC2I1 PPIF TK2 FARSA SLC38A10 INTS5 PLK3 PGF PCK2 MMP9 NCOA2 EBAG9 GOLIM4 ANKRD33B CNIH3 LGALS9 ACTB TRNP1 MSL1 ZNRF1 MAPK8 IKBKE RIOX2 PUM1 ATF3 B3GNT2 PTMA CLEC4E CHI3L1 NCF1 MSANTD1 SLF2 RIN3 NKG7 ADIPOR2 HMGB1 ANPEP DCPS GFOD1 MYLIP FGFR3 MBD6 MAD1L1 SHISA5 UPF3A APOBR BCAT1 YES1 SLAMF6 RPS6KA1 POU2F1 SLC16A3 CIROZ ZNF276 TXNDC11 SLC1A5 PEX5 SPRY1 PCM1 BMF MRGPRE RELT NKIRAS2 JMJD6 CD300A ALDH3A2 TADA2A ASPNAT COL13A1 ANXA8 LPCAT3 SAPCD2 BIN2 PIK3CD RPS6KC1 RTN4RL2 CKS2 MNT ACTMAP GPN3 SCAND1 TEAD3 AP2B1 PREX1 HECTD4 RPAP3 RNF111 FMNL1 ARMC9 PUS1 PRDM11 TFAP2A IL1R1 RFESD FOXP1 COL23A1 RABEP2 DNAJB12 ZNF503 NPLOC4 PEX14 RNASET2 NUDT7 PXYLP1 SPIDR CNPY3-GNMT CCND2 CDK13 SEC24C TOR1A KHDRBS1 P2RY2 GALNT9 CXXC5 PPIAL4G NTSR1 C20orf203 C16orf54 LDB1 QTRT1 FLI1 PLEKHG4B CLDND2 PLPPR3 ANTXRL RALB NADK2 ZDHHC3 SEPTIN6 SPRED2 INPP1 SLC25A22 BRCA2 MGAT1 SMARCAD1 PFKL PRAG1 TESC CD164 SPINK8 ARHGAP35 SPAG4 HTRA4 H6PD AAK1 PRELID1 NLRP6 WARS1 DHRS9 PCCA SEPTIN9 SFXN4 CTNNB1 PNKP BRD3 PIEZO1 CTSD MYO15B PWWP2B KDM4B TRIB3 UPP1 MC1R NINJ1 FIGN IVNS1ABP RAVER1 IGF2BP3 NQO1 MTDH CCR3 FBXL12 RBP4 SLC25A45 RNF44 ST3GAL4 CSPG4 FLNA DENND6A TUT1 IRF2BP2 TRIM14 GPR146 LNPEP AP2S1 DUSP10 SLC39A10 CYBB PFN3 PRELID3B BCKDK INTS1 CACNA2D4 CEP295NL BAHCC1 OR52W1 ZBTB42 ZNF438 UHRF2 CD82 ZBTB45 USP3 HNRNPF ANKRD28 FES ATXN2 IGF2BP1 ACTL9 DMRT3 SLC75A1 MAFG SYK MTFR1L SMIM20 CARD9 CREM CYREN FUT7 CCDC97 ST6GALNAC6 ZFAND3 CDC42EP3 ESYT2 SAMD10 RRBP1 FRAT1 FSCN1 OPA1 MYO1G BCL7B PRKD2 SLC19A1 ZNF706 MRGBP RPL37 UNCX MRPS31 UFSP1 HSD17B10 RAB1A RASA3 TRIB1 CAPG HAL PPP1R3E NFATC3 GK CEBPE GTF3A METTL21A TET1 KDM5B FABP6 ETFDH BTF3L4 SLC25A15 HDC UBALD1 SPI1 SKIDA1 LMNA IL4R PRKCD PIWIL4 PITPNM2 C3orf18 PPP3CA ULK3 BCL2L10 ORAI3 ABHD18 EVL STING1 PRCP NOX3 RGS19 TMEM41B HK2 KMT2D ZNF746 S1PR2 ASS1 ACTN1 EXOSC4 SIGLEC8 ANP32E VPS37C LHX6 PTPN12 PRR7 TBL1XR1 OAZ1 SRF MPZ RBX1 PROCA1 NEIL3 NAMPT USP9X CLEC3B PTEN LAT2 LMTK3 SEMA4C SIK1 KLF10 NRL FHOD1 LRMDA THAP9 MAT2B RRP12 CLIP2 PSMA6 CSNK1D CYP26B1 CPXM1 DGKZ NACC2 RAB11FIP3 VAMP2 OLIG2 RASGRP2 RRM2 TUBA1C CCT6B NBPF3 FURIN SPN MACROD1 PEDS1 WBP4 TLE3 RAP2A ARHGEF2 IQGAP2 NR2C1 PICK1 GGA1 PEAK3 SH2B2 MAPK12 RABGGTB ABRACL MTG1 C5AR2 C15orf62 AVPR2 SLC15A3 RCOR1 ZNF609 TYK2 SNAI3 FCHSD2 ABHD14B DOT1L INSIG1 GLIPR2 RAB3D CBX3 SZT2 CCNDBP1 SLC35D1 THUMPD3 GPT2 RMND5A MTSS2 GPCPD1 SDSL PLCB2 MYPOP ZNF48 SVOPL ATP11A MAD2L1BP PRDX5 PTPN6 LAPTM5 WDFY4 SH2B1 DUSP7 SIRT5 LRPAP1 SIGLEC7 KBTBD2 TIMP2 NEDD9 DYNLL1 NASP NID1 CHAT COX17 TIPE2 SLC48A1 BOLA2 ANK1 GPR141 PRMT2IP STT3B NUDT15 PECAM1 CD27 MIER1 AKNA YAF2 ALAS1 TMSB4X CCDC88C IER5 LRRK2 IST1 TBC1D16 DAGLB PTPN7 CAMSAP1 TSC22D4 SMAD6 CD63 SMAD3 PNRC2 THEM4 ETFRF1 FASN LMO2 GIT2 VRK2 DCHS1 STAR HSP90AA1 TFAP2E TACC3 BPI CDT1 TIPE3 CNOT9 GRID1 SLCO4A1 NACC1 SH2B3 ADGRA2 ADGRB1 RFX7 CD248 MAPKAPK3 CYP1A1 TMTC2 HNRNPU SAXO6 OSBPL5 CD46 MEPCE ADGRG3 ZCCHC8 SNRNP35 TBC1D10C TACC2 PEX2 TBC1D8 ITGA4 TESMIN CCPG1 HENMT1 LGALS12 SNX20 UBE2M SLTM PARL ANKLE1 PDSS2 CYP2W1 DHRS4L2 SLC7A5 MCMBP TRPM2 ELF1 ARHGDIB SH3BP2 ATG16L2 SATB1 KDM2B SUSD1 TARBP1 SLC9A1 CD8B2 ARHGAP11B RAI1 TSKU RBM39 CFAP99 CCND3 TPT1 ARHGEF18 UBE2R2 CETP ATP2A3 TEX2 SH3KBP1 PXK ATP8B4 FKBP2 TCP11 WHAMM GPATCH8 DCLRE1B NLRC5 PPP2R2D RNF139 RRAS TGFB1 KCNAB2 SRPK2 UBAP1 TPCN1 SLC43A3 URAD PCIF1 ATG2A SIGIRR RPS6KA2 NT5M FOXN4 NCOR2 PKN1 MAP1LC3B2 NR2F6 VSIR SYTL1 ZC3H4 DEDD2 SLC37A2 TRAPPC10 MPC1 CDKN2D UBE2J1 PDE4A SLC3A2 SH3PXD2A NUP210 DUX4 B3GNT7 SULT6B1 AVL9 GTF2IRD2B CDC42EP4 CALR TLR9 BCL2L11 TMTC4 NUTM2A MAP2K3 CTBP2 EIF4EBP3 TSC22D3 ARID3B UBE2E1 PGLS PLA2G2C PCGF3 GADD45B ETV6 MRPL36 NUFIP2 PARK7 HUS1 FGFR1 RASSF4 HSPB7 THEMIS2 MLC1 ABCA2 IL17RA CSTB TMEM121B PSAP PCBP4 ITGB2 SLC35F2 LBR PKM GAB2 ARHGAP23 NPEPL1 EIF4EBP1 SLC38A2 TMBIM6 RPL27 NDRG2 CERS2 SLC43A1 POLD4 RUNX2 LTC4S CBX8 FXR1 MXI1 SUMF1 JPH2 ARHGAP45 TRAF3IP3 PSMB7 PGD FAM220A B3GALNT2 SMCHD1 CTDSP2 C1QTNF4 RNF4 FOXO3 GRPEL2 UBTF SCPEP1 CASD1 SLC16A5 EMID1 CD55 RNF168 SSBP3 SREBF1 IFNGR2 GAS7 ETV4 CYP1B1 RPS8 GRIN2D AHRR NFE2L2 CDKN2C AGTRAP TMEM138 SLC51A ELOVL6 CLEC2L RBM7 RARA TXNRD1 CHST13 NMNAT2 HSPG2 MTO1 PGM2 SIRT1 SCAF11 TFRC INTS14 INSYN2B SQSTM1 FBXO41 ARL8A CSF1R GNA15 ZNF395 P2RX1 LRG1 HMX3 SLX4IP HSH2D CMIP ZFYVE28 ZNF561 GADD45A UBE2Q2 TPM3 PIGV RALGDS MOB3A PARP8 ELOC GCN1 ADRB2 ZBTB7A PPP1R27 PPAN-P2RY11 ARGLU1 MMP17 GNG5 CCL20 DUSP1 CD40 CHD4 KLHL5 BBC3 RGMA RAD9A JADE2 KPTN SOCS3 PDE9A NDUFA1 NELFA GSTO1 DAGLA KANK1 DENND1B SH3RF3 TRIP4 SLC36A1 AHNAK AIP DENND4B GABPB2 IQCE M6PR CXorf65 MBP KAZN CDC42BPG ARHGAP1 KDM3A PKN2 JARID2 CCM2 CKB IFITM2 NCAPG2 LMBR1 FILIP1L ABCC1 MAGIX NODAL TUBA4B ARRB1 SIVA1 AVEN GIGYF1 RHOQ CTDSP1 PTX3 ESCO1 SCGB3A1 DRC7 CXCR4 DRGX FCHO1 KLF13 DCTN4 SHISA2 LYL1 TBKBP1 CKAP2 PLEKHO2 B4GALT5 OCIAD1 INPPL1 ST3GAL1 DENND1C CASP8 C11orf21 NCK2 PTPRCAP H4C15 CCDC102A RBM38 IMPDH1 KCNG1 NT5DC4 ANTXR2 MYADM CELF2 ACOT11 PRSS8 SLC40A1 CYP27C1 KCNK5 ADD1 RNASE10 ADAMTS10 RASSF3 REXO4 PSD4 ZFPM1 ZC3H6 KCNG2 KCNH2 PFKFB4 ADORA3 BBIP1 SDC1 ATP6V0C CDC27 PPP1R15B ATXN10 ZNF627 TM6SF1 TXN2 C17orf67 SEPHS2 DOLPP1 S1PR4 FHL3 TPRA1 RCOR3 P2RX7 PLEKHA2 SLC6A6 OLIG1 MPO HES1 FBXO31 LCP2 REST CPT1A H2AC21 ZSCAN25 PAQR5 DLK1 MRPL48 GDPD5 DUSP2 DHCR24 CTSZ H3-3A ZBTB16 DENND3 RNASE2 RFLNB SOX12 GPR68 HHEX GAL3ST2 RBM47 GSE1 TNFRSF10A CORO1A MBNL1 COXFA4 ICAM4 MTF2 MEF2A STEAP3 ELOB DNAJB6 SHISAL2A SLC33A2 SH2D3A ADPRHL1 CFAP126 NDUFAF8 TSPAN14 S1PR3 TEX44 MCRIP2 PTCH1 RAB27A VAV1 HNRNPH1 EHD2 SLC20A1 ARPC1B ZIC2 WASF2 DDIT4 ZDHHC19 ETFA CPQ N4BP2L1 BOLA3 PYM1 SPSB2 SHF COA7 AEBP2 NFE2L3 SLC17A9 MAN2A2 EFHD2 TIA1 SH3GL1 NDUFC1 FOSL2 MSMB PCSK6 CARD8 STK26 MORN3 RUBCNL MSRB1 GRPEL1 TMIGD1 ASB1 GMIP NUTF2 TANK CEP57 MSN TPD52L2 PPARD DYRK1A ZGLP1 ZMYND8 CFAP410 DOCK2 ZBED11 FTL ANXA11 MAD2L2 CLK1 PALM2AKAP2 CIAO2A PRR13 FBXW4 SH3BGRL3 COX4I1 SYF2 RPS28 MAFB ADRB1 CNPY1 PLXND1 C6orf118 TRERF1 RGSL1 CDCA7L SLC38A1 NT5C2 MATCAP2 ANXA4 CEP170 KAT6B PCBD2 LFNG MRPL38 CLDN9 ELK3 CAT AUNIP IKBKG TAOK3 TOGARAM2 KLF16 GTSF1 RHOG ABR ZFAND5 GSG1L ZNF786 GEMIN7 IGF2R NAA80 TRIM8 ARID5A ORAI1 DDX6 BHLHE40 ARMC5 CDV3 RAB11FIP1 CLOCK ZNF710 BIN1 HIVEP3 SP1 PTP4A2 CYP2E1 CCNT1 AIMP2 MS4A3 RCCD1 SERTAD2 CHKA GSN GDF10 ATP2A2 TNFAIP8 NFE2 GRAMD4 CNR2 UCKL1 OSM SMIM33 KMT5B ZNF775 MPG ELOVL3 SLC39A13 AZU1 PTTG2 BARX1 RBPJ TFAP4 FOSL1 BEGAIN NSMF CTXN1 BHLHE41 SLC38A12 EBLN2 PLEKHH3 VPS26C RD3 ZNF692 YTHDF2 MRPS15 ZBTB37 H1-8 FADS1 ELF4 PRF1 ATP1A4 KIAA0232 ARRDC1 ZCCHC3 KY AFF1 PDE6A AQR TMEM132E DEF6 PLEK RNF166 TP73 CEBPA TRIM11 RPL4 DPP8 SPIN1 DNAJB1 CBS KRAS TNFRSF1A CASP7 PCDHGC5 MAP3K11 CFLAR NIBAN3 APRT GMNN PRMT7 TFAM RXRA PLD1 CENPH DOK7 GALM ANXA8L1 NFKBIE CYB561A3 C5AR1 CGAS B4GALT1 C2CD5 SLC8B1 NUCKS1 RPL7L1 DENND4C E2F3 DCK TDRD3 SORL1 SPHK2 B3GAT3 ARID4B GHRHR SCCPDH ICAM3 PTGES3 CYBA LDLRAP1 GRB7 INHBE SLC39A11 NAA16 CCDC33 QTGAL APBB1IP INPP5A ARAP3 AFG1L MEF2D HEXIM1 RPN1 HNRNPA1L2 SETD1B HNRNPLL SNX27 ENO1 STK10 BLOC1S6 PIK3AP1 S100P GLUL AMN1 BST2 NEMP2 ALDH2 KLF9 SMURF2 SLC12A6 FADS2 AQP3 JAG1 COX8A PNP PRR15 RHOF LRP10 RASSF2 ANGPTL1 PTGER4 GNG4 CYRIA ESRRA LAMTOR1 RAB37 KCNQ5 PPIAL4H TEN1 INO80 BRD1 IRF5 DENND10 ZBTB7B SNCG CEP19 PIM3 STK40 PRDM10 PDZD7 KEAP1 LDHD GSTP1 ATP2B4 ZBTB35 RBKS ASPRV1 ACADM COX20 RGS10 GOLPH3 YWHAZ GAPDH GNAI2 MLNR JUP ABCD1 IER2 NAA38 SLC25A6 BANF1 PDE4D ZNF584 CCDC9B KRI1 ALOX5AP PDGFRB RELA TUBGCP3 ISCA1 ZNF76 FAM174C UCN2 ZNF317 EMP3 IL32 MIDEAS PIK3C2B ARAP1 EED DDX5 ILF3 C11orf24 NDRG1 RIN1 PPP1R9B LRRC8D HIGD1A JUNB PDE4B SSBP4 METTL22 PLAU NACA SRCAP TMEM126A SERPINB1 DCAF11 ADA PRAM1 CASTOR2

Column: pnas.2406519121.sd03.xlsx-Sheet1-Dataset_S3_PML_RARα_and_BRD4_co-bound_genes_with_both_super-enhancer_and_broad_promoter_characteristics_in_NB4_cells
Genes (122): PRKD2 ATG16L2 DOK3 CDT1 SLC1A5 IKZF1 UBE2M BIN2 ITGA5 SPI1 FUT4 LIG1 EFEMP2 SLC75A1 ROM1 LCP1 PDLIM7 GFI1 GRK2 PTMA LRTM2 AHRR LRMDA OSBPL5 RBPJ PIEZO1 PDE4A HSH2D ZDHHC3 TM7SF3 RIN3 ANPEP SLC16A3 RASSF1 CTDSP1 SPHK2 LASP1 PRKCD ILF3 CSK HNRNPF OR4D9 CCDC9 FURIN MPO ZBTB7B APRT MIDEAS SREBF1 UFSP1 S100P AFF1 ENO1 MEPCE ORAI1 ARHGAP35 CALR MEF2D LMO2 INPP5A RASSF2 RREB1 CORO1A SPN PTPN6 SRGN ARRB1 FADS2 JUNB DDIT4 SLC20A1 SH3BP2 ZFP36L2 WT1 RASA3 GSE1 CPT1A UCN2 ETV6 HDAC7 SMAD3 INAFM1 ATP8B4 AHNAK SLC38A2 ANKRD13D NAA80 PDE9A DGKZ MYO1G ARHGEF2 ARHGDIB SLC43A3 RHOG GRPEL1 PFKFB4 NXF1 ZC3H4 P2RY2 MUS81 RILPL2 UBC FAM78A HEXIM1 BOLA2 KLF13 RXRA TNFRSF1A LYST TNFAIP8 FKBP2 LBHD1 IRF2BP2 DBP PILRA MAPKAPK3 GRIN2D RAVER1 KDELR1 INPP5D PDE4B RPS28
